Source: Rummagene, which extracts columns of genes from supplementary tables. Genes are given as human symbols even where the study used another organism, and not in the table's order.

Genes (6): A4GALT, F2, MTR, PPP1CB, SLC14A1, TCN1
Column: pone.0133748.s004.pdf-3-Collector
Caption: 197 Anthoxanthum populations, originating from 29 European countries were sampled during 2006–2015 (Fig 1, **S1 Table**)  List of analysed Anthoxanthum populations (sorted by ploidy level and holoploid genome size for each recognized taxonomic group).For each population the information is provided about geography (population code, locality detail, coordinates in WGS-84 system and altitude), collector initials, number of analysed plants, mean holoploid genome size with standard deviation (in picograms of DNA) and intrapopulation variation (%).(PDF)  Click here for additional data file

Paper: PMC4514812
